Gene lists read by software from the paper's tables and supplementary files (Rummagene). Names were converted to human gene symbols, whatever the organism studied; row order is not kept.

Genes (106): TNFAIP3 PRKAA1 MYC MERTK PRKAA2 TRPM7 TRADD GNLY BCL2 FNDC4 ZBP1 NFKBIA PARP1 UCHL1 HNRNPA1 AXL AIFM1 TLR4 AIM2 HMGB1 ITPK1 NGFR TP53 SIRT2 PANX1 SLC25A37 GSK3B TRAF2 STING1 IL37 GSDMD MAP3K7 SERTAD1 USP22 FASN NAT1 JUN NFE2L2 TIMM50 FAS XIAP PPP1R3G CHMP4B IKBKB MEFV FADD FNDC5 DIABLO MAPK14 RIPK3 SIRT6 DAPK1 CTSB AURKC BRD4 BIRC2 CD274 EZH2 HSPA5 RB1 FKBP1A PITPNA PDCD6IP AREL1 KLHDC10 RIPK1 TRAF5 CASP8 NAT2 PTGES3 ANGPT2 SIRT3 NFKB1 IPMK TNFRSF1A GJB1 PGLYRP1 MYD88 TYRO3 TNF SLC39A7 CXCL5 PELI1 SFTPA1 DNM1L PRKN ADAR UVRAG FLOT2 BIRC3 TNIP1 METTL3 TP53I3 MLKL FASLG SPATA2 FMR1 CDK9 HTRA2 FLOT1 CASP6 RALBP1 TXN CYLD TNIP3 CFLAR
Column: Table_1.xlsx-S2-Table_S2_Total_necroptosis-related_genes_obtained_from_the_GeneCards_database_with_a_relevance_score_1
Caption: log2 transformation and normalized by R package “limma”. The demographic characteristics are detailed in **Table S1**  Click here for additional data file

Genes (5): MYC JUN TNFAIP3 NFKBIA SERTAD1
Column: Table_1.xlsx-S3-Table_S3_Primer_sequences_of_the_hub_genes
Caption: log2 transformation and normalized by R package “limma”. The demographic characteristics are detailed in **Table S1**  Click here for additional data file

Paper: PMC10641517
